Paper: PMC5052795
Gene lists read by software from the paper's tables and supplementary files (Rummagene). Names were converted to human gene symbols, whatever the organism studied; row order is not kept.

Column: ncomms12983-s4.xlsx-cdx2_coexpression_correlation-Supplementary_Data_3_CDX2_candidate_binding_partners_using_PScanChIP_and_their_expression_correlations_with_CDX2_expression
Caption: Supplementary Data 3CDX2 candidate binding partners using PScanChIP and their expression correlations with CDX2 expression
Genes (336): NR3C2, IRF1, HIC1, MEIS1, HOXD12, LEF1, NFIA, GATA3, MAFF, MAFG, TBX1, KLF16, HNF1A, GFI1B, SPIC, CDX1, SHOX2, JDP2, RAX, PITX1, POU4F2, MEIS2, JUND, NKX6-1, CREB5, HOXA13, HOXD9, PAX4, YY1, FOXC2, USF1, ALX1, BCL6B, HNF4A, MAFK, TEAD4, FOXB1, NR2F1, PHOX2B, MEOX2, ZEB1, HOXC13, CUX1, VAX2, GBX1, SP8, FOXG1, HOXD3, MIXL1, FOXP2, FOXI1, OTX2, DBP, ATF3, KLF5, IRF2, SPZ1, MEIS3, RXRB, NKX3-2, OTX1, ONECUT1, FOXP3, TBR1, PAX6, PDX1, TCF4, LHX3, ELF3, POU1F1, TBX21, KLF4, FIGLA, HOXC11, HMBOX1, ELF5, SOX1, NFATC2, FOXD2, PAX2, CRX, LIN54, NPAS2, PAX3, TEAD3, PITX3, NRL, SOX11, TBX4, VENTX, MSX2, TGIF2, MAFB, LBX2, SOX8, CEBPG, RXRG, MLXIPL, NR4A2, HLTF, NFYA, MNT, CEBPA, SOX10, MYF6, ARNT, RARB, GSX2, KLF1, PKNOX1, MGA, ARID3A, POU6F1, NR2E3, CREM, FOXO3, CEBPE, GATA4, FOSL1, MTF1, SOX4, FOXJ2, NFE2L2, NFAT5, MNX1, VDR, KLF14, RARG, MEF2D, RARA, NFE2, VSX1, SOX2, FOS, LHX6, MEF2B, DMBX1, HOXC9, PHOX2A, FOXJ3, POU2F2, FOXC1, ZNF410, FOXK1, POU4F3, NFYB, ESRRA, POU3F2, POU5F1B, SOX9, TBX15, HOXC10, SOX5, EN1, FOXQ1, PRRX2, KLF12, NOTO, PRRX1, RAX2, SCRT2, LHX4, TCF7L2, PRDM1, ID2, DLX4, KLF13, FOXO4, HOXA10, TBX2, ESRRB, MLXIP, FOXF2, LHX2, EVX2, E2F3, RREB1, DLX6, MYB, SOX17, NOBOX, GFI1, TBX20, RFX4, CEBPB, FOXO1, IRF7, HOXA5, RFX5, DUXA, FOXD1, FOSL2, ZNF143, ESR2, SREBF1, EVX1, ONECUT2, HMX3, SNAI2, RFX2, MEF2A, DMRT3, JUN, SP1, ID4, LHX8, GCM2, ATF7, FEV, SREBF2, NFATC3, PROP1, PAX7, TGIF1, NKX2-5, FOXA1, SRY, CUX2, SIX3, TCF7, HOXB13, EMX2, HIC2, EOMES, POU3F1, USF2, ESX1, HOXD8, RORA, HOXD11, STAT6, GBX2, BARHL2, HOXC12, BSX, HOXA2, BARX1, FOXH1, RXRA, LMX1A, TEAD1, FOXO6, ONECUT3, AR, GMEB2, LBX1, HESX1, MLX, ESR1, HNF1B, MEOX1, TBXT, ESRRG, LHX9, GSX1, MYBL1, NKX6-2, ARID3B, POU2F1, TBP, SCRT1, FOXD3, SP3, DLX3, UNCX, VSX2, NR5A2, MSX1, TFCP2, SOX6, HOXA11, NFIL3, HES2, E2F2, HOXD13, ALX3, TBX5, BHLHE40, DLX2, ARID5A, MEF2C, TCF3, POU4F1, JUNB, HOXB3, MSC, HOXB2, TEF, POU2F3, ALX4, ISX, PPARG, RFX3, HNF4G, SRF, ARX, VAX1, NR2E1, BHLHE23, GATA1, POU6F2, SP4, BARHL1, HLF, NR2C2, POU3F4, FOXA2, GSC, TBX19, HMX2, PBX1, SOX3, GATA5, EMX1, SOX21, MECOM, EN2, PKNOX2, NR3C1, FOXP1, GATA2, LMX1B, MYBL2, HOXB5, ISL2, GRHL1, NR2F6, HOXA9, RHOXF1, POU3F3, NKX3-1, GSC2, DLX1, HMX1, FOXL1, RUNX1
